Paper: PMC12210073
Source: Rummagene, which extracts columns of genes from supplementary tables. Genes are given as human symbols even where the study used another organism, and not in the table's order.

Column: fmicb-16-1576221.nxml-Table_2-Gene
Genes (6): CYP7A1, BCL2, CYP8B1, PPARG, GAPDH, NR1H4
